Source: Rummagene, which extracts columns of genes from supplementary tables. Genes are given as human symbols even where the study used another organism, and not in the table's order.

Genes (48): CNR1, MTHFR, OPRM1, TRPA1, SCN9A, GRIK3, ARRB2, GCH1, GRIN2B, TRPV1, KCNS1, ADRB2, COMT, SCN1A, IL13, DRD3, SLC6A2, IL6, ADRA1A, IL16, IL1RN, ABCB1, AVPR1A, IL1B, ADORA2A, RET, CACNA2D3, STAT6, ANKK1, CHRNA4, ADRB1, ADRA2A, WWC1, DRD2, HTR3E, HTR2A, DRD1, SLC6A4, BDKRB2, P2RX7, OPRD1, BDNF, IL10, TH, PTGES2, HTR3B, FAAH, IL1A
Column: v1.xml-Table_2-Gene

Genes (12): SCN9A, ADRA2A, COMT, TH, PTGES2, DRD3, ADRA1A, STAT6, MTHFR, GRIN2B, FAAH, CHRNA4
Column: v1.xml-Table_3-Gene

Genes (10): ADRB2, STAT6, WWC1, DRD1, FAAH, DRD3, BDKRB2, COMT, ADRA1A, SLC6A4
Column: v1.xml-Table_4-Gene

Paper: PMC4909047
